Paper: PMC8164800
Gene lists read by software from the paper's tables and supplementary files (Rummagene). Names were converted to human gene symbols, whatever the organism studied; row order is not kept.

Column: 10020_2021_Article_316.nxml--Gene
Caption: and the last ten genes co-expressed with XRCC2 Additional file 4: Figure S1, Table **3**  Genes co-expressed with XRCC2LDHDFBXW4MATKCTD-2210P24.4SNCGRP11-227B21.2CYP46A1ASPDHSNAI3-AS1NEBL-AS1CENPIKIF14MCM8CKAP2LBUB1FAM111BSGOL2NCAPG2ATAD5RAD51AP1
Genes (16): ASPDH, ATAD5, BUB1, CENPI, CKAP2L, CYP46A1, FAM111B, FBXW4, KIF14, LDHD, MATK, MCM8, NCAPG2, RAD51AP1, SGO2, SNCG
